Source: Rummagene, which extracts columns of genes from supplementary tables. Genes are given as human symbols even where the study used another organism, and not in the table's order.

Genes (5): BCR, CLDN11, NFASC, PPP1CB, THPO
Column: ijms-20-01024.nxml--Unnamed_0

Paper: PMC6429317
